Paper: PMC9927021
Gene lists read by software from the paper's tables and supplementary files (Rummagene). Names were converted to human gene symbols, whatever the organism studied; row order is not kept.

Column: fcimb-13-1103471.nxml--Gene
Caption: the DEGs with the ferroptosis database and found that 26 genes intersected (Ferr-DEGs) ( **Table 3**)  Ferroptosis differentially expressed genes of Fusarium keratitisALOX5CYBBNCF2SLC2A6PLIN2HMOX1MT1GMT3MAP3K5SLC2A3SOCS1SRCCA9SLC2A14ZFP36TFTSC22D3EGFRNNMTATF3DUSP1NQO1AKR1C2PSAT1GPX2ANGPTL7
Genes (6): CYBB, SRC, ALOX5, GAPDH, GPX2, HMOX1

Column: fcimb-13-1103471.nxml--Gene_Symbol
Genes (24): KRT12, FCN1, DAPL1, MARCO, ASIP, EFHD1, VCAN, MMP9, IL1B, SCGB2A1, GRP, AQP9, MGARP, PI3, HES5, ADH1A, ANGPTL7, CCL3L3, INMT, PLEK, CRTAC1, FCER1G, ITGAM, RAC2

Column: fcimb-13-1103471.nxml--Symbol
Genes (26): EGFR, TSC22D3, GPX2, CYBB, CA9, ALOX5, TF, ANGPTL7, MAP3K5, SOCS1, ATF3, PLIN2, MT1G, AKR1C2, SLC2A6, PSAT1, NCF2, SLC2A3, HMOX1, SRC, NQO1, MT3, SLC2A14, NNMT, ZFP36, DUSP1
